Paper: PMC6551628
Gene lists read by software from the paper's tables and supplementary files (Rummagene). Names were converted to human gene symbols, whatever the organism studied; row order is not kept.

Column: ces-02-184.nxml--Mitochondrial_defects60
Caption: TABLE 2. Mitochondrial defects caused by nuclear encoded genesATP5EATP5A1ATP8A2ATPAF2TMEM70C10ORF2TFAMHARS2RARS2TUFMGFM1MRPS16ISCA2APTX
Genes (30): AARS2, ACAD9, COQ2, FBXL4, FXN, GFM2, GTPBP3, IARS2, IBA57, MGME1, MRPS22, NDUFA10, NDUFA12, NDUFA2, NDUFAF1, NDUFAF3, NDUFAF5, NDUFB11, NDUFB9, NDUFS1, NDUFS3, NDUFS6, NDUFS8, NUBPL, PDHA1, PDSS1, POLG, SARS2, SPG7, TIMM8A

Column: ces-02-184.nxml--Unnamed_1
Caption: TABLE 2. Mitochondrial defects caused by nuclear encoded genesATP5EATP5A1ATP8A2ATPAF2TMEM70C10ORF2TFAMHARS2RARS2TUFMGFM1MRPS16ISCA2APTX
Genes (27): ABCB7, AFG3L2, CARS2, COQ4, DNAJC19, ETHE1, FBXL4, KARS1, LYRM4, MRPL44, MTFMT, MTRFR, NDUFA11, NDUFA13, NDUFA9, NDUFAF2, NDUFAF4, NDUFAF6, NDUFB10, NDUFB3, NDUFS2, NDUFS4, NDUFS7, NDUFV1, PDSS2, POLG2, TARS2

Column: ces-02-184.nxml--Unnamed_2
Caption: TABLE 2. Mitochondrial defects caused by nuclear encoded genesATP5EATP5A1ATP8A2ATPAF2TMEM70C10ORF2TFAMHARS2RARS2TUFMGFM1MRPS16ISCA2APTX
Genes (12): COQ5, COQ8A, DARS2, GLRX5, LARS1, LYRM7, MTO1, PUS1, RMND1, RRM2B, SDHAF1, VARS2

Column: ces-02-184.nxml--Unnamed_3
Caption: TABLE 2. Mitochondrial defects caused by nuclear encoded genesATP5EATP5A1ATP8A2ATPAF2TMEM70C10ORF2TFAMHARS2RARS2TUFMGFM1MRPS16ISCA2APTX
Genes (17): BCS1L, COQ6, CYC1, EARS2, ISCU, LARS2, LYRM7, MPV17, MRPL3, SUCLA2, TRMT5, UQCC2, UQCC3, UQCRB, UQCRC2, UQCRQ, YARS2

Column: ces-02-184.nxml--Unnamed_4
Caption: TABLE 2. Mitochondrial defects caused by nuclear encoded genesATP5EATP5A1ATP8A2ATPAF2TMEM70C10ORF2TFAMHARS2RARS2TUFMGFM1MRPS16ISCA2APTX
Genes (20): BOLA3, COA8, COQ7, COX10, COX14, COX4I1, COX5A, COX6A1, COX7B, FARS2, GFM1, MRPS7, NARS2, OPA1, PET100, SCO1, SCO2, SUCLG1, SURF1, TRMT10C

Column: ces-02-184.nxml--Unnamed_5
Caption: TABLE 2. Mitochondrial defects caused by nuclear encoded genesATP5EATP5A1ATP8A2ATPAF2TMEM70C10ORF2TFAMHARS2RARS2TUFMGFM1MRPS16ISCA2APTX
Genes (20): COA3, COA5, COA6, COA7, COQ9, COX15, COX20, COX4I2, COX6B1, COX8A, FASTKD2, LRPPRC, MFN2, MRPL12, NFU1, PARS2, TACO1, TK2, TRMU, TSFM

Column: ces-02-184.nxml--Unnamed_6
Caption: TABLE 2. Mitochondrial defects caused by nuclear encoded genesATP5EATP5A1ATP8A2ATPAF2TMEM70C10ORF2TFAMHARS2RARS2TUFMGFM1MRPS16ISCA2APTX
Genes (13): APTX, ATP5F1A, ATP5F1E, ATP8A2, ATPAF2, GFM1, HARS2, ISCA2, MRPS16, RARS2, TFAM, TMEM70, TUFM
